Paper: PMC4494974
Gene lists read by software from the paper's tables and supplementary files (Rummagene). Names were converted to human gene symbols, whatever the organism studied; row order is not kept.

Column: oncotarget-06-12783.nxml--Gene_Analysed
Caption: Thirteen mutations in addition to the one in EGFR were found in the TP5**3**  Relative frequency of gene mutations according to patients' groups (17 evaluable patients)TP53MutantWild-TypeKRASCTNNB1PIK3CAMETSMAD4
Genes (6): TP53, PIK3CA, KRAS, CTNNB1, SMAD4, MET
